Gene lists read by software from the paper's tables and supplementary files (Rummagene). Names were converted to human gene symbols, whatever the organism studied; row order is not kept.

Genes (24): ANKLE2, ASPM, CDK5RAP2, CDK6, CENPE, CEP135, CEP152, CIT, COPB2, CPAP, KIF14, KNL1, MFSD2A, NCAPD2, NCAPD3, NCAPH, NUP37, PHC1, SASS6, STIL, TRAPPC14, WDFY3, WDR62, ZNF335
Column: ces-03-369.nxml--Intracellular_Localization
Caption: (**Table 1**)  MCPH genes and proteins and their involvement in the regulation of the mitotic spindle, cell cycle control and/or chromosome segregationMICROCEPHALINWDR62CDK5RAP2KNL1ASPMCENPJSTILCEP135CEP152ZNF335PHC1CDK6CENPESASS6MFSD2AANKLE2CITWDFY3COPB2KIF14NCAPD2NCAPD3NCAPHNUP37MAP11

Paper: PMC6883743
